Paper: PMC3076941
Gene lists read by software from the paper's tables and supplementary files (Rummagene). Names were converted to human gene symbols, whatever the organism studied; row order is not kept.

Column: v1.xml-Table_2-Unnamed_0
Genes (5): IL5 IL17A IL4 IL6 IL10
